Paper: PMC12010825
Source: Rummagene, which extracts columns of genes from supplementary tables. Genes are given as human symbols even where the study used another organism, and not in the table's order.

Column: jlc-2025-03-08.nxml-Table_1-Gene
Genes (13): ACTN1, ANXA1, CAPN2, EFHD2, LCP1, LDLR, MYL12B, PDCD6, PLS3, S100A11, S100A7, S100A9, TPT1

Column: jlc-2025-03-08-Supplementary-Table-1.pdf-0-Name
Genes (15): ACTN1, ANXA1, CD24, CD44, GAPDH, LCP1, MYL12B, PDCD6, PLS3, PROM1, S100A11, S100A7, S100A9, THY1, TPT1
